Paper: PMC8566922
Source: Rummagene, which extracts columns of genes from supplementary tables. Genes are given as human symbols even where the study used another organism, and not in the table's order.

Column: fonc-11-757323.nxml--Gene_Mutation
Caption: up-regulation of glycolysis, including MYC, PI3K-Akt-mTOR, and stabilized HIF-1/2α to name a few ( **Table 1**)  The effect of genetic mutation on metabolismEGFRKEAP1KRASLKB1MYCNOTCH1NTRK1P53PTENRB1
Genes (10): EGFR KEAP1 KRAS MYC NOTCH1 NTRK1 PTEN RB1 STK11 TP53
